Paper: PMC6349455 (part 1 of 2)
Source: Rummagene, which extracts columns of genes from supplementary tables. Genes are given as human symbols even where the study used another organism, and not in the table's order.

Column: oncotarget-10-277-s006.xlsx-a-Gene_refGene
Caption: six clones are differentiated by ten unique groups of genomic alterations (Figure 5A, a–j; **Supplementary Tables 6**)
Genes (223): TMEM53 MAPK12 TRDN LIMK2 BRD4 ARHGEF5 MYO18B CTNNA1 TRIM62 OR5H2 ALOX15 HECW1 OR4Q3 RAP2B NPIPB6 STAP1 C10orf90 DCSTAMP INTS13 OPRM1 NLRP13 SIGLEC10 ALOXE3 PYGO1 STK31 SIT1 SNX25 MICAL1 GAL3ST1 ANKRD60 OR52E8 MYH14 CYP1A2 PKHD1 FOXD4 OR56B1 OR5V1 PSG1 ANKRD18A TET2 NUMBL RFPL3 NFATC1 OPN5 ANK3 PTPRT MYLK OR2J3 FNDC1 UNC5B OR5K4 NCKAP5 PAPPA2 L3MBTL2 CLTCL1 OSBPL11 ARHGAP20 HDAC9 MYH4 ITPRID1 KNDC1 ZFPM1 OGDHL GSTM1 CSMD2 NOL12 KCND3 ZDHHC8 GINS1 DNAH2 ILDR1 UBE2I OR9Q1 TSHZ3 RPA2 FAM184A CCT8L2 VTI1A PCDHGA10 ZFHX2 KIF16B NOS1 TUT4 ELFN2 UGT2B7 TMEM254 SLC2A9 WNK4 TRAPPC6A ACHE HOXA7 SEC14L6 ZNF684 IGSF9 ATF4 FNBP4 CPXM2 GLT8D2 SPTBN4 ARHGAP29 OR9A2 LRRN4 UNC13C ATP13A4 PRMT7 LRRK2 IL33R MROH2B NPBWR2 F2RL1 MED25 NR1H3 CERCAM MCTP2 MLIP CLMN LGALS16 PI4KA GRM4 TENM3 CFH C1QTNF9 DNAH8 GPR171 MDN1 AHNAK SDR42E1 GHSR DNAH5 OR5H6 ERVV-2 UGT2A3 FADS6 SYT9 HCRTR2 P2RY13 KLK9 NFKBIE BTC SMCO2 CFAP263 THBS2 SCP2D1 ZNF135 TP53 SKP2 CCNL2 RYR3 MYO9A ALG10B ZSCAN5A XKR3 SULT2B1 LRRN1 CHST12 SKI PCDHA8 SVOPL LEPROT PTPRF CDKN2A SALL4 TERT COL9A2 HRC OR2K2 ZBED4 CCDC175 TPO KRT6C INTS8 NPY5R SPSB1 ITFG1 ADCY1 TTK NUP43 NTRK3 DRD5 TTC28 ACTR10 AP1B1 MRTFA SLTM CDC42EP1 GJA3 FCSK TNFRSF21 GID8 TEX26 ITGA11 FCGBP BAIAP2L2 MSR1 MGA TDRD1 PSG6 CFAP74 UBTFL1 FAM221B CACNA1B WDFY4 SIPA1L1 DMBT1 CHST5 TMEM41A C7 TNFSF8 COG4 OR4S2 MYBPC2 OBSCN ASTN2 CACNA1I KLK1 GLYATL2 BTBD8 RUNX1T1 IQGAP1 PAFAH1B1 OR1L1 EPB42 MEI1

Column: oncotarget-10-277-s006.xlsx-b-Gene_refGene
Caption: six clones are differentiated by ten unique groups of genomic alterations (Figure 5A, a–j; **Supplementary Tables 6**)
Genes (142): GALNT15 FBXO7 FKTN PCDHA8 ESCO1 FLT4 TXNDC15 GPAM NDST1 NEXMIF SLIT3 PRB3 HMGXB4 VIRMA CD163 A1CF DCC FBXO38 SPMIP7 SELL PCDHB2 CFAP46 NSG2 MYO18B TG MAGI1 CACNA1C CPXM2 TEX50 PFKFB1 EPB41L2 SLC17A6 OR2M5 PCDHB10 CAMK2A PCDHGA12 BLNK ANO2 HRG CCDC102B TCEAL2 HAUS1 TRANK1 FCRL5 OR6K2 DEGS2 GIN1 GABRB2 PTPRE SLAMF7 WFS1 LRIT1 PHKA1 PTPRN2 DOK3 MROH9 COL4A3 FRY ADGRV1 TCP11X2 CPLX1 PCDHB9 ZNF236 PDCD6IP SPTB DMBT1 TACC2 CDH23 OR4N4 TET1 PAM LUZP2 NTAQ1 TMX3 PZP SUCNR1 DSG3 ALPK2 PHLDB2 REEP2 VSIG4 DCLK3 KNDC1 PTTG1 TENM2 KNTC1 EMB DSC1 IGSF1 ANO4 GPRIN1 MCC DKK1 PRR16 PCDHB3 DSG4 PPP2R2C ANK3 PCDHGA5 SLC25A36 FAT3 SLC6A14 PCDHB15 WDR1 JAKMIP1 ACAN TMPRSS11A ELOA2 TCF4 SNCAIP RPS6KA2 STN1 IL9 SH3RF2 RIMBP3 CNTNAP4 LOXHD1 KCTD16 CYP19A1 APOB IGFN1 SERPINB5 AKAP6 SLC6A7 PRB1 DNAH8 ERVV-1 MPP7 CTBP1 ATP13A4 NOX1 HAVCR2 TUBGCP4 BTNL8 CYP2C19 CENPA ABCA6 PCDHGB7 SLC25A48 CMYA5 GRID1 PCDHB16

Column: oncotarget-10-277-s006.xlsx-c-Gene_refGene
Caption: six clones are differentiated by ten unique groups of genomic alterations (Figure 5A, a–j; **Supplementary Tables 6**)
Genes (1009): PRKCB CTDSP1 CELSR1 DEFB116 POGLUT2 PCDHA5 FCRL5 TAPBP HYDIN MAGEC2 ARLN GUCY1A1 OR6S1 FGF4 NLRP8 NETO1 ADCY4 LNX1 PAPOLA PRORP INSYN1 TBX21 FSCN3 NXNL2 PIGS NEGR1 ITGA11 FGGY CEACAM16 MROH6 CDKL3 CDC25B RBM41 BRSK2 FAM91A1 GCNT2 PCDH11Y SLC8B1 PCDHB11 HPCA OPN1SW WNK2 HIVEP3 ZC3H12D NR2F2 GPR176 SFTPD ZSCAN5A ATP2B3 GRIK3 ECM2 ZNF554 MYO18B DACT2 HCAR3 NBEA CCDC60 OR2A2 ACAN QPRT L3MBTL3 CDH23 NGEF KATNIP KCNH2 FER1L5 ATRN UNC5B LINGO3 CENPF PABPC5 ACSM4 CCDC181 FARP1 CDCA2 ATP13A2 GPR139 VWF MYO3B DNAH9 ZBTB40 C4BPB CPXM2 BCAS3 OR9A4 UTRN NUGGC TMC7 PES1 CUX1 OR13A1 TLR5 PTPRF PKN3 ABCC3 PRDM16 OR11G2 CSH1 CCDC185 CCR1 DMBT1 EEF2K MAGEE1 PRMT2 TLR4 ADIPOQ ENOSF1 CD163L1 HSP90AA1 ANGPT1 CCDC40 PRAMEF12 LCORL CELF3 TMEM108 CDIN1 AGPAT3 FREM3 NUP205 COL1A2 MACF1 TUBA3C AHNAK PFKL THAP4 LUZP2 RC3H2 PKHD1 RBCK1 ETV1 MAMDC2 DPP10 POTEC ERG C1QTNF2 KCNG3 TREH KAT6B HOXC10 OR4F6 EFCAB12 KRT78 CFAP54 GCKR MAGED1 POTEI LCOR BLTP1 FAM50B ENTPD7 NBEAL1 COL6A3 SIPA1L1 ADGRF1 HDAC9 TRPM6 CHEK2 PLEKHM1 PPP2R2C APP RBBP8NL TMEM200A ZBED2 OR1N2 TMEM202 PLEC MATN4 COL10A1 ADAMTS20 ZNF493 TGFB3 HBS1L SRA1 GABRA3 CXADR MYB KCNK1 MKS1 TMEM184B KIF3A MEFV DISP3 IRF5 OR4F21 SHC2 C15orf40 UNC79 PDZD9 TUBA1C ZSCAN5B PCDHA3 C10orf71 CRYBG3 GJB3 ENTHD1 PPP3CA KCND2 ESAM MIIP TRPV6 MCM9 TTC28 FGD6 MUC17 ARHGAP22 PAX8 KEL OR2G2 ZNF281 PIK3R5 MYH8 ACTL8 KLHDC7B PCDHA6 SHROOM3 PAPOLB ANKRD52 HSPB7 GOSR2 TENM1 CD180 FAT3 DMBX1 RADIL DDI2 FUT3 NCLN CREB1 PCDHGA10 IGSF3 TFDP3 EPHA6 FERMT1 MEF2C GEMIN5 ZNF226 EPHA8 ZNRF4 ACTR3C SYDE2 DDX11 NTMT1 SACK1H KCTD16 KALRN OR2Z1 ANKRD62 EEF2 GTSE1 STARD13 SYT7 ZBTB20 SUCLG1 CCDC27 ACSM5 TCF19 PROSER1 OR1L6 ALPK3 NUMA1 NMUR2 RNMT MXRA5 PSG3 PGS1 CTNNA2 PRAMEF19 ARHGEF40 USP6 HIPK2 LGSN AMELX IGSF21 C1QTNF8 SCARB1 PCDH15 C3 LCN12 SLC2A12 CHRD OR2D2 PRG4 SLCO5A1 TJP3 PLA2G7 ZMYM4 KCNQ5 EGFL6 VCAN POTED DNAJC16 LOXL4 ADGRG4 FREM2 TPD52L1 APC INHBB ARHGEF4 FER1L6 PCDHB2 CDK19 CDH4 APBB2 MISP SHROOM2 PARP12 UGT3A2 MAGEA6 SLC44A1 COCH KLHL13 PCDHB5 MUC16 NCF4 ZNF473 RGPD3 ABCA4 PTGER3 PEAK1 C2CD4C PIGG SPATA31E1 LIM2 CSRNP3 OBSCN RRP1B PKHD1L1 ZNF474 ZNF681 MDN1 MUC22 VAV1 GAL3ST4 PTPRK DPYD GPR65 GPR33 KLHL27 OR10Z1 POLI ZNF536 RNF19A OR10AG1 TGFBR3L OTOP1 TNRC6B VCP TRPM4 IGSF22 BTBD17 MYT1L DHX8 KRTAP21-1 BEST4 MDC1 SLC22A16 ATP2A1 ERBIN FBXW8 PML RNF40 TEPSIN PTPRT SEMA6A DCAF10 KCNH7 TULP4 CHIC1 SPTB TRPM2 LMTK1 MAGEC1 MUC6 MYH4 C1S SELE UBE2U SDHAF3 OR10H3 MYH11 FADS6 MGAT2 SNAPC3 RYR1 NRK PMPCB CTAGE1 MED18 ZNF318 ZNF157 ABLIM3 CPNE5 ITGA6 NPSR1 VTCN1 SLC25A21 DYNAP IL25 TENM3 GPRC6A CHERP AKR1C3 TBC1D10A SI MAP3K9 FUCA1 PCDHB4 AHNAK2 LRP1 JDP2 ZNF679 TIMD4 ALMS1 UBE2O PSD3 RSPO3 POTEE VIPR2 OTUD7A SLC6A7 GIMAP8 CASR GLRA3 MACROH2A2 SLC35G4 KCNH3 PTPRE UNC13D GRXCR2 ECHS1 CTBP2 LRIG3 POU5F1B CATSPERT SLC35G3 LAMB4 TUBGCP6 DIDO1 ZNFX1 VNN2 TFCP2L1 RTBDN ZZZ3 HS3ST5 GREB1 NOTCH3 PYROXD2 ATOH8 MYOCD SLC4A3 CER1 FAM47A ITGAX SERPINA4 ITFG2 SPP1 UBQLN2 DDX17 MUC12 CPNE3 ZBTB21 ASAP2 C2CD2 QRICH2 FAM135B FLT1 KCTD17 ATP6V1G3 CBX4 ASTN1 RP1L1 TAS2R9 GAK HUWE1 MAP2 CSNK1A1 ATAD3B OR13H1 WARS2 KDM4B ZCCHC8 ASTN2 RTF1 ZDHHC12 DMD RYR3 TMEM132A SYT3 FYN MYH6 COL6A5 METAP1 CAGE1 TSGA10IP NRSN1 CACNG3 CAPN8 RNF128 GAL3ST1 EPB42 KIAA0930 WIZ MMP12 UBQLNL BEND7 TENM4 JPH1 RNASE12 OAS2 CHD9 H2BW2 OR2B3 KCNA6 DAAM2 NYX TMEM82 MAP3K15 MROH7 KSR2 GPR17 AK5 NSUN5 TMCC2 ARHGAP40 OR4D10 SLC41A2 OR1F1 TBXA2R OR7C2 MET GABRB3 CFAP65 AGXT FAM161B MGAT4A INPP5E DOP1B TRMT1 ASPH PRAMEF1 KPNA7 JMY ZNF598 ADAMTS10 CA6 PITX1 CLDN20 CLDN23 STEAP4 KLF14 STRA6 KRT72 MAT2A SPMIP10 TAS2R41 APOL3 DSP CLEC12A XYLT1 MAGEB16 WDR35 TMEM132D IZUMO4 ACTN1 MYRFL ANKRD34B FOXRED2 MAML2 CDC20B NDST4 ZNF316 ZNF48 RAB5B HGS CEP295NL CFAP74 OR4C12 ADRA1A KRTAP5-5 PPP4R4 PRR36 SNED1 PLXNA4 IL21R NLRP11 CSNK1D FANCE OR52M1 DENND2C KCNG4 MAPK11 TTN SLC7A2 CKMT1B TF ST13 KIF26A PAK5 CAPN13 CDSN LHX9 KRT2 SPHKAP SCN2A TC2N NWD1 ZNF341 HMCN2 GALNT14 IGFBP2 C2CD3 NLRP10 HLA-DMB NUAK1 BAIAP3 ABCA3 LDLRAD2 GPD1 HNRNPD DICER1 RUNX1T1 GTF3C1 SLC19A3 IQSEC3 PANK4 GCA RICTOR UGT2B15 CLEC4M ZNF112 CNKSR2 CEP126 AADACL3 NHSL2 SLC13A2 PRRT2 DNAI2 SAMD9 PDZD2 NBAS PDGFRB OR56B4 BLTP3B UGT2B17 MAP3K20 FAM47C CCDC116 RMDN2 MRGPRD CFAP43 CRYBG2 ZSCAN23 RNF31 DPF3 TMEM132C INF2 FLG OR10V1 RECQL5 ICOSLG HES3 GARIN4 LCE1B SETDB1 UMOD SEMA3B CNTNAP3B TRIM36 PCCB PCDHB13 HEBP2 PPARA USP43 ZNF804B RBMXL2 PMPCA ZFX MRTFA COL1A1 CUL7 LRP10 ALPK2 UCHL1 PDXDC1 TNRC18 GPR3 CSF2RB SDK1 DENND1C KRT24 NELFA POM121L2 ABLIM2 AKAP4 OR8B2 CYP4A11 PISD HOXC9 PEX5 GRIA1 ADAMTS17 SLC25A47 ADAMTS18 CLU EDEM1 BRS3 AOC3 MTMR14 KIF21B TARM1 SUV39H1 CLIP2 INAVA CACNA1G MAST3 RHCG BDKRB2 CTIF ALOX15B ZBBX MLIP NLGN4Y ZNF251 CAMK1 PPP1R12B SSBP4 DMRT2 IKZF3 PCDHB15 MAGEB5 MRC2 PADI2 TOX2 CHAT KCNB2 LAMA5 CEP170 GPR83 LEFTY2 LACTBL1 CELF5 CLEC14A AP2A1 SFRP1 SLC38A12 PIK3R4 DSCAM MINAR2 TSPAN18 F5 CHRM1 DNAAF8 FKBP10 MAST4 EGFLAM ATXN2 DTNB MPP7 ANGPT4 GABRB2 SYT11 SLC22A10 LLGL2 HAS1 PHF12 TECRL MYH2 NDOR1 DENR LGR5 SH2B1 SIN3A MGAM HMGXB4 VIM SYNE1 HLCS CCL5 TAB1 KIAA0513 PADI1 PCLAF ATAD2 ACACB FLNA ZNF528 LRRC18 TMEM278 DBH ZFHX4 SLC28A1 ANO3 ZFR EVPL DDR2 LRBA THSD7B UBAP2 IL20RA TRIM67 FLNC KCNK5 PBX1 PRDM8 GRHL2 IGSF1 PPM1D C22orf39 SPARC C19orf44 IFT81 FNBP4 DCUN1D1 ZFYVE26 SCP2 PCDHB14 WASHC5 GPR55 ADAM28 NCAN GPR20 PIRT COL22A1 WWP2 UGT1A1 TOR1AIP2 TRDN KCNK10 EMID1 KRT25 SLC15A5 MAN1A2 DNAH5 MAPK8IP3 ZNF84 PRR29 FBXO11 MYH13 ABLIM1 CCDC146 SPATA31A6 CSMD2 XIRP2 HPD AGBL3 RGS9 AUTS2 ZNF90 RDH10 NRXN3 ST14 ARF6 EPHA10 RGL3 NF1 ZBTB1 PKD1 OPRPN SCN9A OR4K15 SEC16B RTL1 SLC13A4 CREB3L2 CRHBP COL16A1 HTR4 AURKAIP1 SIGLEC12 BRINP3 SHC3 CSF1R KISS1R OR7D2 SLC24A1 PALLD C1RL PLEKHG3 IQSEC2 CD226 BAG4 DNAH17 PROX2 KCNT2 SACK1F PIP5K1A ESPL1 ZSWIM6 ZAP70 SHANK3 CSMD1 TLR8 KCNQ1 BANP PCDHB12 CCDC82 ESYT2 TTBK2 LAMA1 SAMD12 PCLO ZNF668 SPATA20 KRTAP12-2 KCNC1 ZNF496 UBN1 PCDHGA1 ATF3 PCDHB16 PCDH1 RCBTB2 PRKDC PPP6R2 BCL11A SHROOM4 INTS15 CEP44 SLC66A1 EMILIN2 FOXI1 PTGER1 TBX22 ASPG ADGRD1 ZNF680 PRRX2 GPR119 DMXL2 AOAH ZNF385B CDX4 MAGEB6 SPPL2C LAMP5 HYAL4 NPHP4 GSDMC COL6A2 FAT1 NFRKB ZBTB7A ZNF845 CTNS GLIS1 TRERF1 MAOB RBMXL3 AFG2B BAIAP2L2 FAM86B2 SMG8 TRPM8 IFIT1B CCNB3 LRFN2 NLRP12 UNC5D COL5A2 FTMT SLC3A1 CDH8 NKX2-2 CALHM5 CNGA2 KCNK13 PDE1C CUBN NUP58 OR11H1 ZNF711 CEP350 PCDHB3 BTBD2 NCKAP5 ELFN2 OR1A2 NRXN1 INO80E KAZN SAMD9L GK5 PTPRN2 SLC2A2 LTBP2 FREM1 DNAH10 TBX15 ZNF862 NLRP4 ZNF322 TAF1 SLITRK1 AK7 RBM24 HBG1 JCAD ERLIN2 PLEKHM2 ARFGEF3 TXNDC2 DCHS1 SYT16 PCDH19 TBX5 PCNT BCL11B CHD6 UGT1A10

Column: oncotarget-10-277-s006.xlsx-d-Gene_refGene
Caption: six clones are differentiated by ten unique groups of genomic alterations (Figure 5A, a–j; **Supplementary Tables 6**)
Genes (1302): SYT7 TP63 GRIA3 OSBPL10 PCDHB3 SLC7A9 TTC16 PRAMEF11 AKR1D1 FETUB ATP6V1B1 ASB7 NOBOX GOLGA6L6 RAB39B OR2T12 RYR1 C6orf89 ATP13A5 MAGEA11 JAKMIP1 CDX4 HTR7 RAG2 LIPE BHMT2 FDXR PHRF1 OR1S2 CCNY IFI16 PLCH1 PDE6B HGF ZBTB32 P2RX6 CACNA2D2 SERINC5 MECOM GPR33 MEF2C CD200 ADGRL4 PPP2R5B EML6 STAP2 DEPDC5 KLHDC7A TTBK2 TLR4 RUBCN ERICH3 MALRD1 CGN CLDN18 MYH14 LBP ZNF143 PTGS1 NR1I2 PDE4DIP ARHGEF4 ATG7 PLXNB1 PALD1 PRR14L DEPTOR PDGFRB CLEC4M COL4A4 ADAM19 OSBPL11 CNMD RNF31 PXDN PIP5K1B TTLL2 STAB1 COL7A1 ROS1 UGT1A8 DACH1 ABCB11 LTF PLEKHA6 LIG1 EDAR FPR3 DMPK HMGCLL1 SPTLC3 ZNF28 TNRC6C OR5H1 OR4M2 GDA DOCK2 MRGPRX1 CCDC63 PRRC1 AREG BMP6 SPAM1 TNFSF15 PHTF1 MPZL1 RHBDF1 FXN CSMD2 PAPPA VSTM4 ATP5F1B OR2K2 ACSL1 PYHIN1 PLEKHN1 CYP4X1 RGPD4 KSR2 UROS FBN2 KIF18B CD36 LOXHD1 USH2A FBXO40 PRICKLE2 ERBB4 EPB41L4B SLC4A4 MAGEC3 PDE1C KCNC2 RPTOR WDR62 FHIP1A AKNA GRB7 OBSCN TELO2 AMHR2 ENTREP2 FSTL5 SLC17A6 CFAP46 NCLN TMEM217 ABLIM3 OSCAR WNK2 WDR49 SHROOM3 MTIF2 SLC9C2 AMPD3 CLSTN2 ARHGAP29 CFAP221 REG1B CHD8 LRP3 ARHGEF16 PTGIS CYP21A2 IP6K1 DNAH11 LTBP2 LCTL SYNGR1 MYRIP WDR36 SLC25A45 CNTN6 HERC2 MUC13 ZG16B PLXNA2 PTPRC SCN5A PNLIPRP1 TMEM38A ITGB8 BNIP5 SPINK5 TBC1D2 ASB2 SERGEF OPA1 SPPL3 TPCN1 CTAGE9 PLCL2 PLEKHG5 NCOA5 ADAMTS4 EBF3 BPIFC SLC23A3 CRIP1 ARL13A CYRIA CC2D1A XKR7 TRIM58 FRMPD2 CELSR3 ZSWIM2 TMEM214 OR4N2 TGM2 CSMD1 ZNF804A KMT2C DNAH12 SRRM4 MPDZ COLQ PDE11A TRAPPC11 SETD2 CLTC CHD5 KCNG2 CHCHD4 TXNL1 SLC27A6 SIRPB2 HRH1 CELA3A NFATC1 OR2M5 MAP4 FAM194C IQCF6 IGSF11 KIF5A ARLN NEB FAT4 SELENOV ZNF780A ABCC6 TIMP2 ITGA3 SERPINB10 ZNF33A FFAR3 MYBPC2 EP400 ASTN1 DDX21 ATP1A4 ATP7B CFAP61 HYDIN CYP2C9 IFNG SLC22A25 PTPDC1 FCN2 SLC52A3 SIN3B SIPA1L3 MEGF6 GOLGA8M AMBP ATF7IP2 GORASP2 PRSS38 VIPAS39 LACTBL1 DNAH5 MUC4 ADAMTS20 GABRG2 TEX38 SALL3 SMARCD1 IBSP LAMA3 COL6A6 IGF2BP2 OR52D1 LTA4H NHSL2 CPNE5 TTC21A DNAH6 EIF4A1 KLB ANKRD12 KRT79 DIAPH3 LAMB3 FAT1 CHRND PHF2 NLRP12 RSU1 IL21 OR9I1 DPP8 MAP2 CAPN5 ACSF2 SLC13A3 CNGA1 KCNT1 DAPK1 TTN TMC4 BSN BMP5 RPAP1 CD101 CPAMD8 GBA3 GLT6D1 SLC26A6 TGM6 KCNB2 ACSBG2 CLASP2 PRKD3 SCN10A MRPL44 AAGAB OR8I2 POTEM CYP4F8 TXNRD2 PLAU ZC3H12C PTPRN ABCA9 DUS2 GALNT16 CYP2F1 KL SGCZ THAP3 KAT6B FBXL7 OR51D1 ISCU CD163L1 CETP MLXIP RAB3GAP2 FRAS1 UBE3C UBE4A PRG4 TET1 UBR4 PCM1 ZNF683 ZDHHC5 CPED1 TRPV6 LILRA1 PDE2A NEXMIF OR2T8 CHD2 MAEL CGB1 TDG CEACAM20 C4orf17 STAB2 SKAP2 ASB4 CLK4 UBE2B DVL3 POLR3D TBC1D1 EFEMP2 FAP EPHB2 NOS1 SPEG XPNPEP2 PRKCB ANKRD62 MYH6 MEI1 DNAAF10 DGKQ ANTXRL MFN1 CDH20 ATP13A2 RUFY2 NDRG2 TSPAN33 SNRNP70 NWD1 CTSL ITIH2 PTCHD4 TMEM182 NUTM2B RHBDL2 RABL2A ANXA10 OR5P3 LRRC63 LILRA3 ACTL8 WFS1 CARD11 MGAT4C BLTP1 KSR1 CEACAM8 TDRKH PLEKHD1 GUCY1A1 CSTF3 CLIC1 TOR1AIP2 ZNF329 SLC16A9 MYH8 GALNT14 OR5K4 TPBG MUC2 BUB1 SACK1D PCSK1 ADAM18 ACSM4 PLCB4 PCDHGC4 FMNL1 MKRN1 MYOF RALGAPA2 CCDC87 NBEA RBM46 CYP2A13 OR5L1 FADS3 RYR2 AADACL3 FCGBP ADCY1 CFAP263 OR5T2 SLC25A3 DNAI1 CPXM2 CTNND1 NOS1AP BEST2 C15orf61 NRCAM ANPEP AP3M2 VCAN MYO3B GABBR2 NIFK ZNF516 CYP4F11 BOLL SP140 STAT4 GOLGA6L2 OR51B2 DSG2 CFB OR2AP1 COL4A1 ZNF229 PRPF40B RIPOR3 RCVRN ATP9A MED12L CD163 VAV2 KRTAP10-2 ADAMTS7 SLC4A10 ITPA AKAP11 TFCP2L1 ANKRD11 ODF2L CNTN4 PKD2L1 EXOC4 OR4C45 GNA15 FAM151A RAB3IP PLD3 COMMD7 NELL2 MYO3A PDE6C IL5RA GDF10 LRIG1 SLC2A9 ASB12 ZFP42 MAN2A1 CD300LB ZNF256 KRT18 TTLL6 SF1 DOCK10 CR2 MAPKBP1 GALC APLP1 MSR1 UBE2U TRIM77 CCZ1B CMYA5 UBC ADAMTS12 PRRG3 ODF4 CORO2A ADGRV1 SRGN PTK6 ZNF585B DENND1A CDHR1 MARK2 LMX1B NPS GLCCI1 APOB FAIM2 ATP1B4 NMNAT3 ILDR1 MAD1L1 UGT1A3 OR5H15 KLHL8 CFAP299 COL2A1 GOT1 GRIP1 NLRP14 CNTNAP3B DOCK11 KHDRBS2 OR8H1 PCLO SARDH PRPH2 PLA2R1 AMBN CD2 CFH NLRC3 SYCP1 IDH3A DSC3 ADGRE2 ABCA7 KCNIP1 WDFY4 FAM241B CALCOCO2 STK26 CENPE TYRO3 LGI4 CMTM5 ANKH PIP TCAF2 PASK PSG3 RTP5 TAGLN2 CATSPERB ENPP6 LRP1B SH3PXD2B EPHA6 HEPHL1 MRC2 USF3 KLK14 ZSCAN18 GHR AHNAK OR1L6 MYH11 ZNF521 DENND4B MUC17 GRIA2 CFAP54 NGEF TSEN54 ACSS3 SLC6A18 SRL DNAJC3 LEPR SCAF8 RNFT2 WNT8A BCL11A OR8D4 DSC2 DNAI4 TOPAZ1 MTERF4 PHYHIPL MNDA ETF1 TRIM29 ACSM2B GAD1 CSNK1A1L MS4A5 NOL8 PSG6 SEMA4A ZC3H4 TAS1R3 OR5F1 ZXDC OR10Z1 FREM2 PLCG1 TPO BPIFA1 TPM2 IL36A NDUFA9 PHACTR3 CCDC57 LCP2 MAP3K14 MYL2 AKAP9 DRC5 CDA AOX1 MAPK10 UBP1 SSC5D MYO1A RAD54L2 MYADM SORBS2 SLC22A14 UGGT1 ZNF286A LMX1A DNAH3 CDH8 VWC2L NDST4 ERC2 FBXW12 HTR3E ULBP1 TSPAN8 DUOX2 MYO18B ANK1 EPHX4 CHM FGD3 C10orf71 EIF4G1 TAS2R5 GOLGA6B INPP5J HID1 NRG1 DPRX NF1 BMP1 IL7R DAPP1 EPB41 SEC22C TMTC1 MUC19 FOXP4 SEC24B ABCF2 GPR149 STRC SAMD4B ADAMTS18 ZMAT4 TBCK ZSCAN5B SYNGR2 CAMSAP1 DPM2 DENND4A ARAP1 HCK KLHL30 NALCN MAGI1 EFHD1 POTEG DCC NECAB3 STOML3 RTN1 AHNAK2 CDK14 SERPINB13 HELB PIWIL4 DNAH10 OR51G2 ZIC5 KALRN ACVRL1 OTOGL ZNF235 VPS35L HARS2 PARP1 FAM170A FSIP2 AKR1C4 HSD17B2 CALCA KCTD8 TP53TG3D TET2 FAT3 SLC22A16 SVIL CAMK4 FABP6 ADH1B CCDC39 RADIL ANKS1B HGSNAT XRCC1 DMBT1 OR56A4 ADGB TBC1D4 OR2A5 CTCFL RIMS1 MCU CNGB3 HPX KCNC1 SCN1A DAB2IP PRAMEF17 WDR11 USP15 SLX4IP SI SH2D3C VWA3A COL9A2 OR4A5 GDPD5 PLCZ1 SLC24A4 AP3D1 PRKCD COL15A1 CSNK1G1 FANCC DNAH8 TWNK PPFIA2 ENG USP47 SPHKAP SACK1B PPP1R3A EFCAB3 DPPA2 CDK3 TUT4 SLC38A7 TECTB ITK GRAMD1B TOX OR7G2 SYCP2 SYTL2 SFSWAP BARD1 SIGLEC10 TIAM2 ITIH3 FREM3 PRAMEF1 ACTR1A TMT1B SLC22A9 NIBAN2 MUC6 USP8 BPNT1 RTEL1 CIMAP2 CEP192 ATP10B ABCG2 IGFBP5 NOS2 PF4 TMEM72 GRK7 ZNF585A PTPRB TLR2 MYH7B IFT140 CCT8L2 SDR42E1 FAS PTPRK COL5A2 CTNND2 TRHDE CCDC141 OOEP PREX2 ACLY ASXL3 MCC TIMD4 CD6 CNGA2 TRPC6 XKR3 PAM ATE1 TPRA1 SPRR2B CCDC40 HAVCR2 OR52R1 FAM135A SCN11A NLRP8 MRNIP MCTP1 TEX11 ZNF19 WHRN TNR FGFR2 UNC5D SORL1 MYH1 PCDH15 ZNF532 PRH1 BRINP1 COL24A1 FAABTP DRP2 ST8SIA3 CCDC60 STAM ETNPPL ZNF397 LRRC37A3 EPHA10 MUC3A SCN1B ARHGAP40 MTX3 XIRP2 NSD3 ASS1 GON4L TRIB2 CCDC180 THSD7B SRGAP3 OAS2 ST18 TDRD1 CFAP100 UNC13A C8A REM2 F13B MROH2B PDE7B CFAP44 OSTC WDR87 GEM KIF4B OR6B1 STC1 SLC4A11 CAPN10 TSSK1B OR10A6 DOCK9 ALDH1L1 DSC1 REEP2 TCHP SEC16A CALCR PKD1L1 C5AR2 TNIP3 KCNS3 ROR2 SMIM24 SIRT2 TDRD5 HAP1 DMXL1 SLC9A3 IRAK2 PTGER3 TNS1 RASGRP1 ITPRID1 TAFA1 PLCE1 NLRP11 SLC9A4 PALLD PFKFB4 DNAJB12 C7 THEMIS DUS1L ADGRA1 GIMAP8 ARRB1 MYLK3 KRT12 TTYH3 SLC6A2 MYO7B CPS1 TMCO4 CSF2RB LCOR KCTD16 SLC8B1 PCDH18 MEGF8 SCAMP3 BDNF ZBED2 VMP1 LPO VGLL3 RBFOX1 CYP4F2 NYAP2 DYM TREM1 PHC1 CNOT10 GABRA1 ZDBF2 DUSP22 TRIML2 OR1C1 ALDH1A3 GPR63 TYSND1 BEST4 NEK10 PCYT1A TUBAL3 INTS6L ADH7 DNAH7 POM121L2 OR13C2 ITPKC ARHGAP17 ALG2 BEND7 TBC1D22A RNF123 PACRG LGSN IGSF10 OR7G3 RUFY4 COPA FCHO2 ARID2 KIF13B CACNA2D3 EMSY TAPBPL GFRAL ING5 SEC14L5 CMIP GEMIN5 NPIPA5 SLC38A9 ACTR3C CCDC190 KIR2DL4 CCDC68 WDR33 PTPN2 CYP4A22 PLXDC1 SCARA3 WDFY3 ITPRID2 IRF5 PRH2 CAMSAP2 PPP2R2C LAMA5 VPS8 NR1H4 INTS13 NDUFB4 IL36R ADNP2 STARD9 MROH2A ALG6 FBXO15 SFRP4 KCNH5 AUTS2 IPO9 CFHR1 PDLIM1 SPTA1 PLCB1 ADGRG4 PCDHGB2 SLC10A7 ELMO1 LRRC1 MLLT6 CYP2S1 ZNF573 IL1RAP PGM5 MROH5 SYT8 MYRFL CTDP1 FKBP5 POTEJ CELF4 PPARGC1B TBC1D5 TRANK1 COL4A3 MAGEL2 AFDN GOLGA6C GALNT17 RGS6 IL1R1 LRRN1 SPMIP2 TMEFF2 TFAP2A ZAN ZFP69B ITGA11 ELAPOR1 KIAA2012 ARHGEF5 EOMES CDK5RAP2 CHI3L1 ITIH4 EPHA2 DENND5B KCNJ16 RELN TNFSF8 SLC6A1 USP29 ABCA4 TTLL11 FER1L5 TUBA3D NLRP2 ITPR1 LOXL2 CD8B RBP5 LRTM1 ANO5 CXCL12 RTN4IP1 ANK3 CYTIP ADAM7 PGLYRP4 OR9K2 NUP210 ECT2L KRT76 VN1R4 PI4KA OR4N4 PIF1 SCN7A OR51M1 MTCL2 OR1B1 ZNF227 HMCN2 DPP3 CRMP1 EFCAB8 TULP2 KCNH7 KIR2DS4 QSER1 C6orf15 APOBEC3F RPH3A WDR76 SCN9A SORCS1 STOML1 KRT78 CFAP65 ZFHX2 GABRG1 MPHOSPH9 PSG5 BBOX1 SLC9A8 KRT75 CRYBG2 COL5A1 ABCA12 CHRNA3 CD180 FCRL1 ZNF334 H1-4 FGD5 SLC27A2 SLC13A2 DNAH1 KANK3 OR9A2 IGSF9 PCDHB5 SACS MUC16 ANKRD40 LARP1B TMEM63C OPN4 KLHL1 ANO2 AGAP5 PRR23C INTS9 ASAH2 TBC1D9B CSGALNACT2 CEP104 OR1N2 GRIN3A BLTP2 OPCML CAPN6 MORN4 CXCL9 KIAA1217 ATXN2 ME1 C9orf43 INSIG2 SLC28A1 GFOD1 CNOT7 JPH2 TTBK1 SNX17 CATSPERT COL27A1 FAM149A OR56A1 FBN1 HTT IL12RB1 CDH16 TNFRSF8 TRIM49C ANO3 TRIM60 BEST3 PTPRO SARS2 TMEM252 MACF1 JAKMIP2 KLHL22 CCDC88C SIGLEC8 ZNF248 ADA2 FFAR2 CHD6 SPMAP2 LCN8 DSG4 CACNG3 SLC35A4 RIMKLB H1-8 PLXNA4 TOP2B RFWD3 RFC2 PAK3 OR4K1 MFSD2A NIPAL4 FLNB LRP2 HSPA4 CCDC13 WT1 MAN1A2 SLC16A12 RP1L1 TNFRSF10A ARPP21 TCIM ZNF226 ZNF541 DLEC1 GLB1 MPP7 PAH NTNG1 SUPT20H CTAGE6 GAB1 MUC12 DOCK3 PKD1 AXL COL4A2 PNLIPRP3 NPY2R ADAD1 SLC36A4 OR52N5 SLC22A10 PASD1 PRDM6 OTOL1 COL6A3 OR8J1 ABCB5 ACKR2 CCDC138 CATSPER4 OR10K1 NSUN4 TCAF1 FCRL5 FBXO10 NLRC5 EPM2A COL4A6 PRDM1 ARHGAP35

Column: oncotarget-10-277-s006.xlsx-e-Gene_refGene
Caption: six clones are differentiated by ten unique groups of genomic alterations (Figure 5A, a–j; **Supplementary Tables 6**)
Genes (548): TJP2 RUNDC3B PADI2 SIX5 ARID1A OR11A1 ATP13A1 DDX60 PCSK5 PIGV PDE6B SCN5A SYNE1 FILIP1 GRM3 HEPACAM2 KDF1 CIC AMY2B MPP2 LEPR MORN1 MME TJP3 CX3CR1 MAFB ZNF217 ZMYND11 KATNIP RRM2B B3GALT1 DLK2 SERPINB13 NEFH ELAVL3 UNC5C HTR3D CCR4 SLC44A4 KIAA0319L KCNC2 TRPM3 OIT3 DSC1 CLEC4A MALRD1 ITGB6 ADIG CTBP2 AKAP1 OLIG1 EPB41L1 ADAMTS6 GLRA1 DNMT3B TRIM71 CROCC2 KCNA6 MAL2 GSN KIDINS220 PRMT1 HAS1 PLXNB1 MGAT4A VWF RGS7BP ZNF572 GJB3 MUC16 DOCK3 XCR1 GLI3 KLK1 ANKRD22 CACNA1A TBC1D30 ZNF467 MKRN1 RRBP1 NLRC5 ADCY2 ALG13 N4BP2L2 OR5AS1 BSN TIAM2 PTCHD4 DNAH10 FSD2 SLC1A6 VNN2 ARFRP1 ZNF469 ZAN OR1J4 BTBD19 NLRP2 BLTP1 EPHA10 TPH2 SAMD9L PHLDB3 ELOA2 ZNF569 PCDHB2 PPP1R13L TEX19 CDC42BPB OTOG OR2A14 BMPER SLC30A10 PTDSS1 TBC1D2 ENPP2 ULK1 TNFRSF18 ANKRD18A MRPL1 ARHGEF4 CSMD2 CNTN5 SMYD4 ADGRB1 KRT4 SLC9A2 CDH4 DDI1 EGFR BRINP1 HMGB4 RAB44 DENND1B CLCA4 GUCY2C AP3B2 BUB3 ZNF628 RYR1 EVI5L AMOT MEGF8 MGAM TENM3 SCG5 PCDHB13 MCM8 SERPINB7 DESI1 LRRC41 NPIPB15 WDR87 ROS1 VARS2 SEMA4D GPSM1 SPATA31C2 IRF6 OR2B3 MUC17 SEMA4C MRC2 HNF4A MYH1 PLK3 COL7A1 KRT20 FGD2 POTEI CFAP57 DHX30 ATE1 NPIPA5 KANK4 ABCC3 PRAMEF2 SLC27A6 ASPRV1 SEC24C ARHGAP29 ZCCHC10 OR9A2 PRKG2 ZNF211 SLC26A3 TACC2 ZNF423 LGSN MAST1 TNRC6A CFL1 GDF7 ADAMTS20 PRAMEF20 KIR2DL4 KIAA1217 ELMO1 KLHDC7A FER1L5 TPO GAL3ST4 MUC22 TMEM184B KIR3DL1 KHSRP MPP4 JPT2 PEX10 CLASRP TANC2 NECAB3 PLB1 ZFYVE9 ASXL3 BRD8 MOGAT3 FASN PNPLA6 PTPN22 KIF9 SIK3 SLC44A3 LRRN1 SPATA31D1 DISP3 MUC19 NACA TCN2 CDH23 H3C2 NEDD4L SLC6A18 LMOD2 B4GALNT1 NAAA NOC4L KIF25 RANBP2 TWF2 GABRA6 NLRP7 AZGP1 PRX PLXNB2 FAT1 PTGER3 MAP3K10 ESPNL TLR3 DSG3 AEBP2 HERC1 GOSR2 KAZN C1orf87 NFATC4 MYL1 FBXO24 KRT16 KCNQ3 SLC26A6 AKAP12 PAFAH1B2 CBX2 SPRR3 DLX6 DPP10 LRRC8A NTSR1 SALL3 TRERF1 C20orf173 FKTN PTPN3 NAT14 CAMKV NEUROD4 FLNB ZBTB38 CCDC27 DNAH7 BARHL1 KBTBD6 COL21A1 LMO7 KCNH1 CCDC33 R3HDM2 FNDC1 NBPF3 MIIP TTBK1 SPDEF OR2B6 RDH10 COL6A6 CDK4 GOLGA6L6 MRE11 ZFAT AOC1 FGF11 FLNC IP6K3 ZNF90 ITGA4 SAMD12 TMEM201 CRYBG1 METTL17 TSHZ2 AGFG2 NBPF26 CDC20B MYH6 CD1B SDK2 RYR2 BNC1 THOC6 DNAH8 MYO5B ASB8 LMF1 TTLL10 CFAP161 EYS CYP4B1 YPEL2 ADRA1D FAIM FHIP2A PCLO PCDH15 HYDIN ATP5PB DBF4B CYP4X1 NEIL3 MOCOS DYNLT2 MEP1A ATP1A2 PRAMEF12 ITIH1 SORBS2 FRMD1 PCDHA2 GATA6 ALAS1 CPT1B TANGO6 NLGN4Y KCNH6 HERC4 TGM5 MFSD12 MYCT1 GREM2 CLDN15 PTPRT PLEKHH2 PDYN DNAH11 TRANK1 GRM8 DNAH14 ABCA8 NCKAP5L QRICH2 LTBP1 HGF FFAR1 RNF31 RFX6 WNK3 FGL2 ELP6 PLVAP NPHP3 DTX2 SLC45A1 NRG2 PRDM2 CPAMD8 HELZ PRKCG HK3 SLC61A1 GPC2 ADAP2 SNX25 GSDMC PRKACA TLR9 ICE1 SYDE2 DVL3 ZNF701 LHCGR ENO3 CCDC57 ZNF532 SLC27A2 TBX20 TXNRD2 SALL4 NRCAM OR7D4 MN1 PRDM14 PDE4DIP CACNA1B SMAD1 ADPGK BNIP5 KIF2B ATP1A3 TREM1 MYH8 PRKAR1A IGSF21 NUBP2 MKLN1 EPHB6 SLC35G2 FAM167B MEI4 RNF152 NACC2 BCO1 LIPK COL9A1 ADAM29 MYPOP CDH22 MUC5AC WDR88 ANGPTL4 CACNA1I MYBPC2 MEGF11 ZNF541 TOGARAM2 MCC ALDH8A1 ASTN1 ZNF112 KIF7 GCM2 HTR1D SYT4 PPP1R3A SULF1 XIRP1 CFAP45 INPP5J POTED MAS1L PITPNM1 DSG1 PIP5K1B CACNA2D3 BICRA AHDC1 NECTIN1 MAGI1 ENPEP MACF1 TMC5 MITF BMP2 XKR9 MUC4 BMP3 TLL1 RASGEF1B ZNF804A IL20RA CGNL1 IL23R MORC1 KCNT2 SDR16C5 DNAH17 NOL8 KRT14 DYRK4 KIF26A MAGEC2 SNRNP200 COX10 B3GAT1 SEZ6 GJB5 EFCC1 ZFHX3 CRYBG3 MDGA1 ZNF680 ZNF239 CTAGE6 TRIM56 KMT2B KLHL6 ERN1 PRAMEF11 TOGARAM1 CROCC TNXB MDFIC SEC14L1 ZPLD1 KCNK5 DOP1B ITPR2 NAA60 CNR1 SPATA31A6 RIMS2 PRAM1 RERE DMBX1 LRP8 GATA5 ZBTB4 FAM237A FKBP15 TTC34 FCGBP NKAIN4 PRAMEF1 EXD3 ZNF101 ERICH3 LUZP2 ALDH3A1 PAPPA2 KIRREL2 KLF17 ZNF468 TTC28 FLNA KCNJ6 MYO9A PCARE DEFB110
